Paper: PMC11449776
Gene lists read by software from the paper's tables and supplementary files (Rummagene). Names were converted to human gene symbols, whatever the organism studied; row order is not kept.

Column: Table_1.XLSX-Sheet1-id
Genes (1131): AAK1, ABCA13, ABCB1, ABCD1, ABHD12B, ABLIM1, ABTB1, ACACB, ACADSB, ACOX2, ACSL1, ACSS3, ACTA2, ACVR2A, ACVR2B, ACVRL1, ACYP2, ADAM23, ADAM28, ADAM8, ADAMTS2, ADAMTS4, ADARB1, ADAT2, ADCY4, ADGRE5, ADGRG3, ADHFE1, ADM, ADO, ADRB2, AFF3, AGPAT2, AGTRAP, AHSP, AJAP1, AK5, AKT3, ALAS2, ALDH1A2, ALOX15, ALOX15B, ALOX5, ALOX5AP, ALPK3, ALPL, AMIGO1, AMOT, ANAPC1, ANK1, ANKMY2, ANKRD22, ANKRD26, ANKRD36, ANKRD36C, ANKS6, ANLN, ANPEP, ANXA3, AP3B2, AP4S1, AP5B1, APBA2, APOBEC3B, APOBR, APOL1, APOL4, AQP3, ARG1, ARG2, ARHGAP23, ARHGEF40, ARHGEF9, ARL10, ARMC12, ARMCX2, ASGR2, ASPH, ASPRV1, ATP1B1, ATP2A1, ATP2C2, ATPAF1, AUTS2, AZU1, B3GNT8, BACH2, BATF2, BCAS4, BCL11A, BCL11B, BCL2, BCL2L15, BEX1, BEX4, BICDL2, BMX, BPGM, BPHL, BPI, BRCA2, BRIP1, BSND, BTBD19, BTNL3, C10orf105, C15orf61, C1QA, C1QB, C1QC, C1QTNF3, C1orf21, C1orf226, C1orf74, C2, C5orf63, CA1, CA12, CA4, CA5B, CACNA2D4, CACNG6, CAMK4, CAMKK1, CAMP, CAPN13, CAPRIN2, CARMIL1, CASP6, CAVIN1, CBLB, CBS, CCDC136, CCDC141, CCDC194, CCDC50, CCDC66, CCDC88B, CCL23, CCNA1, CCND2, CCNJL, CCR6, CCSER2, CD14, CD160, CD163, CD177, CD2, CD24, CD244, CD3G, CD40LG, CD63, CD84, CD8B2, CD96, CDA, CDC23, CDCA2, CDCA5, CDHR3, CDK1, CDKN1A, CDT1, CEACAM1, CEACAM4, CEACAM6, CEACAM8, CEBPD, CENPA, CENPV, CEP126, CEP41, CES1, CETP, CFAP36, CFAP44, CFAP45, CFAP58, CFAP77, CFH, CFL2, CFP, CHD6, CHIT1, CHMP7, CIMAP1B, CITED4, CKAP4, CKLF-CMTM1, CLDN9, CLEC11A, CLEC18A, CLEC2D, CLEC4E, CLEC5A, CLNK, CLTCL1, CLU, CMC4, CMPK2, CMTM5, CNKSR2, CNR2, CNTNAP1, COL17A1, COL1A1, COL1A2, COL7A1, COL9A2, COLGALT2, COMMD3-BMI1, COQ10A, COX11, CR1, CR1L, CR2, CRISP2, CRISP3, CRISPLD2, CRTAM, CRYZ, CSF3R, CST7, CTRL, CTSD, CTSG, CWF19L2, CXCL16, CYP17A1, CYP4V2, CYSLTR2, CYSTM1, CYYR1, DAAM2, DCAF1, DDAH2, DDHD2, DDR2, DEFA1, DEFA1B, DEFA3, DEFA4, DENND11, DENR, DEPDC1, DEPDC1B, DGKE, DHRS13, DHRS9, DHX34, DIMT1, DMRTC2, DNAAF10, DNAH10, DNAH14, DNAJC16, DNAJC18, DNM1, DOC2B, DOCK1, DOCK10, DOK3, DOK6, DRC2, DRC8, DTHD1, DUSP1, DUSP13B, DUSP28, DYNC1I1, DYNLT5, DYRK2, DYRK3, DYRK4, DYSF, E2F1, E2F5, E2F8, EBF1, ECE1, ECHDC3, ECI2, ECM1, EEF2K, EEIG1, EFCAB12, EGF, EGFL7, EIF2AK2, EIF4A2, ELANE, ELAPOR2, ELOVL3, ELP2, EMID1, EMILIN1, EML6, ENPP3, EP400, EPCAM, EPHA4, EPHB2, EPHX2, EPSTI1, ERFE, ERG, ERMP1, ERVW-1, ESAM, ESPL1, ESYT2, ETS1, ETV4, ETV7, EXOG, F12, F2RL2, FAAH2, FAM117B, FAM162A, FAM209B, FAM20A, FARP2, FBLN5, FBXL22, FBXO21, FBXO25, FBXO32, FBXO6, FCAR, FCGR1A, FCRL3, FDXACB1, FES, FFAR2, FFAR3, FGFBP3, FGFR4, FHDC1, FIGN, FITM2, FKBP5, FKBP9, FLNB, FLOT1, FLOT2, FLT1, FLT3, FMNL3, FNBP4, FOLR3, FOXD4L1, FOXP1, FSTL3, FUT7, FZD5, G0S2, G6PD, GAA, GADD45A, GADD45B, GADD45G, GALNT14, GARRE1, GAS2L1, GAS7, GBA1, GBP1, GBP6, GDF11, GDF15, GEMIN6, GLDN, GLOD4, GLS2, GLT1D1, GMPR, GOLGA8A, GOLGA8B, GPA33, GPATCH11, GPER1, GPR18, GPR183, GPR19, GPR42, GPR84, GPRASP1, GRAMD1A, GRB10, GREP1, GRINA, GRN, GSDMB, GSDME, GSN, GSTA4, GTF2H2, GYG1, GYPA, GYPB, GZMA, GZMK, H2AC8, H2BC17, H2BC5, H2BC7, H2BC8, H2BC9, H4C8, HABP4, HACD3, HACL1, HBD, HELZ2, HERC5, HGF, HHAT, HJURP, HK3, HLA-C, HLA-DOA, HLX, HNRNPH1, HOMER3, HOPX, HP, HPD, HPN, HRH2, HROB, HSPA1A, HSPA1B, HSPA6, HTRA3, ICA1, IFFO2, IFI35, IFI44, IFI44L, IFI6, IFIT1, IFIT1B, IFIT2, IFIT3, IFITM1, IFITM10, IFITM2, IFITM3, IFT38, IGFBP2, IHO1, IL18R1, IL18RAP, IL1R1, IL1R2, IL1RN, IL24, IL34, IL5RA, IL7R, IMMP2L, INHBA, INHBB, INSC, INSL3, IRAK3, IRF2BPL, IRF7, IRS2, ISG15, ITGA2B, ITGA7, ITGA9, ITGAM, ITK, ITM2A, ITPK1, JDP2, KAT14, KCND1, KCNE1, KCNG2, KCNH3, KCNMA1, KCTD14, KCTD7, KDSR, KIAA1671, KIF18B, KIF20A, KIF5C, KIFC1, KIFC3, KLF12, KLHDC1, KLHDC8A, KLHDC8B, KLHL20, KLHL3, KLRB1, KLRC2, KLRF1, KLRG1, KLRK1, KMT2A, KRABD5, KREMEN1, L3MBTL1, LAMC1, LANCL1, LAX1, LBH, LCN2, LEF1, LEPR, LETMD1, LGALS9C, LGALSL, LHX1, LIAS, LILRA5, LILRA6, LILRB3, LILRB5, LMTK1, LOC102723475, LOC124904411, LOC400499, LOXHD1, LOXL1, LPAR2, LPO, LRFN1, LRG1, LRIG1, LRP10, LRRC1, LRRC39, LRRC70, LRRN1, LRRN3, LTB4R, LTF, LY6E, LY6G6C, LY6G6F, LYRM2, LYRM7, LYVE1, MAB21L3, MACIR, MAFG, MAGEE1, MAN1C1, MAN2A2, MANSC1, MAOA, MAP1A, MAP1S, MAP3K9, MAPKAPK5, MBOAT7, MCAM, MCEMP1, MDK, MDN1, MEFV, METAP1, METAP1D, METTL2A, MGAM, MGAM2, MGLL, MIIP, MINAR1, MIS12, MISP3, MKI67, MLLT3, MMP25, MMP8, MMP9, MMRN1, MPIG6B, MPO, MPRIP, MROH6, MRPL45, MS4A1, MS4A3, MS4A4A, MSANTD2, MSRB1, MSRB2, MSRB3, MT2A, MTA3, MTARC1, MTERF4, MTR, MTRFR, MX1, MX2, MXD3, MXRA8, MYBL1, MYBPC3, MYCL, MYL9, MYO10, MYO6, MYO7A, MYO7B, NAA35, NADK, NAP1L1, NAPA, NAPEPLD, NATD1, NBEAL2, NCBP2, NCF1, NCF4, NDFIP2, NDUFB5, NEBL, NECTIN2, NELL2, NFAM1, NFATC2, NFE2, NIF3L1, NIPA1, NLRC4, NLRP12, NLRP6, NLRX1, NMT2, NNMT, NOG, NOS1AP, NPAS2, NQO2, NR1D2, NR3C2, NRCAM, NRN1, NT5DC4, NT5E, NTNG2, NTSR1, NUBPL, NUCKS1, NUPR1, NVL, OAS1, OAS3, OASL, OLAH, OLFM2, OLFM4, OLIG2, OLR1, OPLAH, OPRL1, OR5K2, ORC5, ORM1, OSBP2, OSBPL10, OSBPL6, OSCAR, OSGEPL1, OSM, OTOF, OTUD7A, OXNAD1, P2RX1, P2RY10, P4HA2, PADI4, PAFAH2, PAIP2B, PALS2, PANX2, PAQR6, PAQR8, PARP10, PASK, PCOLCE2, PCSK9, PDCD4, PDE2A, PDE6B, PDE7A, PDLIM7, PEAK3, PEAR1, PEBP1, PER1, PER3, PFKFB2, PFKFB3, PFKFB4, PGD, PGLYRP1, PGRMC2, PHC1, PHC2, PID1, PIGH, PIGL, PIGP, PIWIL4, PLA2G7, PLAAT5, PLAU, PLEKHA1, PLEKHA5, PLIN3, PLIN4, PLIN5, PLK1, PLOD1, PLOD2, PLPP1, PLPP3, PLPP5, PLPP6, PLPPR3, PLSCR1, PLTP, PLXDC1, PLXNA4, PLXNB3, PML, PMP22, PNPLA1, PNPLA4, POGLUT1, POLR1E, POR, POU6F1, PPARA, PPARG, PPIAL4G, PPIAL4H, PPIL1, PPIP5K1, PPP1R16B, PPP3CC, PRAM1, PRKCA, PRKCH, PRKRA, PRRG4, PRRT4, PRTN3, PRXL2A, PTCD3, PTGDR, PTGDR2, PTGFR, PTGR1, PTX3, PURA, PYGL, PYGM, QSOX1, RAB13, RAB20, RAB28, RAB36, RAB40B, RAB42, RAB6B, RAB9B, RAD1, RAD18, RADX, RALGAPA1, RAMACL, RASGRF2, RASGRP1, RCAN3, RCN3, RCVRN, REEP2, REM2, RETN, RFX2, RGL4, RGMA, RGS16, RHAG, RHOG, RHOH, RIC3, RIOX2, RNASE1, RNASE2, RNASE3, ROPN1L, RORA, RP1L1, RPF2, RPH3A, RPH3AL, RPL10A, RPL12, RPL14, RPL19, RPL22, RPL23A, RPL27A, RPL32, RPL37, RPL37A, RPL38, RPS13, RPS18, RPS20, RPS25, RPS4X, RPUSD4, RSAD2, RSPH14, RSPH9, RTKN2, RTN2, RUNDC3A, RYR2, S100A12, S100A8, S100A9, S100P, S1PR4, SACK1A, SAMD14, SAP25, SAP30, SBNO2, SCD5, SCN1B, SCN5A, SDR42E1, SECTM1, SELP, SEMA3B, SEMA4A, SEMA6B, SEPTIN11, SEPTIN4, SEPTIN5, SEPTIN6, SEPTIN8, SERINC2, SERPINA1, SERPINB10, SERPINE1, SERPING1, SET, SETBP1, SETD6, SFMBT1, SFXN2, SGCD, SGK1, SH3PXD2A, SH3PXD2B, SH3YL1, SHISA7, SHKBP1, SHROOM2, SHROOM4, SIAH2, SIGLEC1, SIGLEC11, SIGLEC14, SIPA1L2, SLAMF1, SLAMF6, SLC11A1, SLC16A3, SLC1A3, SLC20A2, SLC22A4, SLC24A1, SLC24A3, SLC25A17, SLC25A18, SLC25A26, SLC26A6, SLC26A8, SLC28A3, SLC2A11, SLC2A3, SLC2A5, SLC30A4, SLC38A1, SLC5A10, SLC5A9, SLC66A2, SLC7A6, SLC9A5, SLCO4A1, SLIT1, SLPI, SMAD3, SMAP2, SMARCD3, SMIM10L2A, SMKR1, SMPD3, SMPDL3B, SMTNL1, SNED1, SNRPA1, SOCS3, SOCS7, SOFU1, SORCS2, SORT1, SOX6, SPACDR, SPAG4, SPATC1, SPATS2L, SPC25, SPEF2, SPI1, SPMIP4, SPTA1, SPTB, SQOR, SRSF7, SSBP2, ST6GAL1, ST6GALNAC3, ST8SIA1, STARD9, STAT4, STOM, STOX2, STPG4, STRBP, STXBP2, SUCNR1, SULT1A2, SUN1, SYN2, SYNGAP1, TACSTD2, TAP1, TARM1, TARS3, TBC1D4, TBC1D8, TBKBP1, TC2N, TCF7, TCIRG1, TCN1, TCN2, TDRD9, TEF, TESPA1, TFEB, TFPI, TGFB1, TGFB3, TGFBR3, TGM2, THBS1, THEM4, THNSL1, TIAM1, TIMCC, TIMM10, TIMM10B, TIMM21, TIMM9, TIMP1, TIMP4, TLCD4, TLN1, TLR2, TLR5, TMC4, TMC5, TMCC2, TMEM116, TMEM119, TMEM132D, TMEM140, TMEM243, TMEM38A, TMEM50B, TMEM52B, TMEM54, TMEM88, TMEM91, TMIGD3, TMT1B, TNFAIP6, TNFRSF12A, TNIK, TNNT3, TNRC6C, TOM1, TOX, TP53I11, TP53I3, TPST1, TPX2, TRABD2A, TRAF1, TRAF5, TREML1, TREML4, TRIP13, TRPM2, TSEN15, TSHZ1, TSLIG3B, TSPAN9, TSPO, TTC12, TTC19, TTC24, TTC3, TTC34, TWIST2, TXK, TYMP, UBE2C, UBTD1, UFSP2, UNC13D, UNC5A, UNC93B1, UPK3B, UPP1, URI1, UTP15, UTP25, VANGL2, VNN1, VPS9D1, VSIG1, VSIG4, VSIG8, VSIR, WBP2NL, WDR27, WFDC1, XIRP2, XK, XPA, YOD1, YPEL1, ZBED2, ZBP1, ZBTB16, ZBTB40, ZBTB5, ZBTB8A, ZCCHC18, ZDHHC12, ZDHHC19, ZFP14, ZFP28, ZFP62, ZFP82, ZFP90, ZHX3, ZNF10, ZNF141, ZNF146, ZNF239, ZNF248, ZNF266, ZNF275, ZNF286A, ZNF287, ZNF30, ZNF337, ZNF33B, ZNF347, ZNF382, ZNF416, ZNF419, ZNF420, ZNF439, ZNF467, ZNF491, ZNF512, ZNF528, ZNF529, ZNF530, ZNF540, ZNF544, ZNF548, ZNF549, ZNF558, ZNF559, ZNF566, ZNF595, ZNF600, ZNF606, ZNF607, ZNF608, ZNF664, ZNF678, ZNF69, ZNF75A, ZNF766, ZNF787, ZNF792, ZNF80, ZNF827, ZNF831, ZNF853, ZNF875, ZNHIT6, ZSCAN2, ZSWIM5, ZYX

Column: Table_2.XLSX-Sheet1-id
Genes (2155): AADAC, AADACL2, ABCA13, ABCC12, ABCC8, ABCC9, ABHD11, ABLIM2, ACADL, ACAN, ACBD7, ACE2, ACER2, ACHE, ACKR4, ACRV1, ACSM1, ACSM6, ACTA1, ACTBL2, ACTG2, ACTL6B, ACTL8, ACTN1, ACVR1C, ADA, ADAM12, ADAM22, ADAM28, ADAM32, ADAMTS12, ADAMTS13, ADAMTS14, ADAMTS18, ADAMTS2, ADAMTS3, ADAMTS9, ADAMTSL2, ADAP1, ADAP2, ADGRE2, ADGRF4, ADGRG2, ADGRG4, ADGRL4, ADH1C, ADH7, ADIPOQ, ADM5, ADORA3, ADRA2C, ADTRP, AFAP1L1, AFM, AGMAT, AGRN, AGT, AHNAK2, AICDA, AIFM3, AJUBA, AKR1B10, AKR1B15, AKR1C1, AKR1C2, AKR1C3, AKR7A3, AKT3, ALAS2, ALDH1A1, ALDH1A3, ALDH1B1, ALDH3A1, ALDH3B2, ALDH6A1, ALDOB, ALDOC, ALKAL1, ALKAL2, ALLC, ALPG, ALPI, ALPP, ALX1, AMDHD1, AMER3, AMH, AMHR2, AMPD1, AMTN, AMZ1, ANGPT2, ANGPTL3, ANGPTL6, ANKRD1, ANKRD13B, ANKRD18B, ANKRD2, ANKRD22, ANKRD31, ANKRD33, ANKRD45, ANLN, ANOS1, ANPEP, ANTXR1, ANXA10, ANXA8, ANXA8L1, AP1S2, APELA, APLN, APLNR, APLP1, APOA4, APOB, APOBEC1, APOBEC2, APOBEC3H, APOC1, APOC3, APOE, APOH, APOL4, APOL5, AQP1, AQP10, AQP2, AQP4, AQP6, AQP9, ARAP3, ARHGAP11A, ARHGAP22, ARHGAP39, ARHGDIG, ARID3A, ARK2C, ARL14, ARL9, ARMC3, ARPC1B, ARSL, ARTN, ASAH2, ASB11, ASB4, ASCL1, ASCL2, ASCL4, ASGR1, ASGR2, ASIC5, ASIP, ASPM, ASPN, ASPNAT, ASXL3, ATAD2, ATG9B, ATP11A, ATP13A5, ATP1B3, ATP2B4, ATP4A, ATP4B, ATP6V0D2, ATP6V1C2, ATRNL1, AUNIP, AURKA, AURKB, AVPR1B, AXDND1, AZGP1, AZU1, B3GALT5, B3GAT1, B3GNT6, B4GALNT2, B4GALNT3, B4GALNT4, BAAT, BAG2, BCAS1, BCHE, BCL2L12, BCL6B, BEND6, BEST4, BEX5, BGN, BHLHA15, BHLHE22, BHLHE41, BHMT, BICC1, BICD1, BIRC5, BIRC7, BLACAT1, BMP1, BMP3, BMP5, BMP8A, BNC2, BOC, BOP1, BPI, BRINP3, BRSK2, BTBD16, BTN1A1, BUB1, BUB1B, C11orf86, C12orf56, C13orf46, C14orf180, C16orf89, C17orf78, C18orf54, C19orf81, C19orf84, C1GALT1C1L, C1QTNF2, C1R, C1S, C1orf116, C1orf54, C2, C20orf204, C2CD4A, C2CD4D, C3, C3AR1, C3orf70, C4BPA, C4orf51, C5orf34, C5orf46, C6orf58, C7orf57, C8G, C8orf74, C8orf89, C9orf50, CA2, CA4, CA7, CA9, CABYR, CACNA1C, CACNA1D, CACNA1E, CACNB3, CACNG4, CACNG8, CAD, CADPS, CALCB, CALCR, CALD1, CALHM1, CALHM5, CALHM6, CALML4, CALML5, CALU, CAMK1G, CAMK2B, CAMK2N1, CAPN13, CAPN6, CAPN9, CAPZA3, CARD14, CARD18, CARD9, CARNS1, CASQ1, CASR, CATSPERQ, CATSPERT, CAVIN3, CBARP, CBLIF, CBLN4, CBR1, CBS, CBX2, CCBE1, CCDC136, CCDC150, CCDC154, CCDC158, CCDC160, CCDC190, CCDC198, CCDC60, CCDC74A, CCIN, CCKAR, CCKBR, CCL15, CCL18, CCL24, CCL26, CCL3L3, CCL7, CCN4, CCN6, CCNB1, CCNB2, CCNE1, CCNF, CCNJL, CCNP, CCR1, CCR8, CD109, CD177, CD1A, CD1E, CD207, CD300E, CD300LF, CD300LG, CD44, CD79A, CD80, CD9, CD93, CDA, CDC20, CDC25A, CDC25B, CDC42EP3, CDC45, CDC6, CDC7, CDCA2, CDCA3, CDCA5, CDCA7, CDCA8, CDH11, CDH13, CDH16, CDH22, CDH24, CDH3, CDH6, CDHR2, CDHR5, CDK1, CDKN2A, CDKN3, CDT1, CEACAM20, CEACAM6, CEACAM7, CELA2A, CELA3B, CELSR3, CEMIP, CEND1, CENPA, CENPF, CENPI, CENPO, CENPW, CEP170, CEP55, CEP72, CES3, CFAP144, CFAP47, CFAP61, CFAP65, CFAP74, CFC1, CFHR1, CFHR3, CFL2, CGAS, CGREF1, CHAD, CHD9NB, CHEK1, CHEK2, CHGA, CHGB, CHI3L1, CHIA, CHIT1, CHN1, CHODL, CHP2, CHRDL2, CHRNA1, CHRNA3, CHRNA5, CHRNA6, CHRNA7, CHST1, CHST4, CHSY3, CHTF18, CIDEA, CIDEC, CILP2, CIP2A, CKAP2, CKAP2L, CKB, CKLF-CMTM1, CKM, CKMT2, CKS1B, CKS2, CLCA1, CLCNKA, CLCNKB, CLDN1, CLDN16, CLDN18, CLDN2, CLDN4, CLDN6, CLDN7, CLDN9, CLEC11A, CLEC20A, CLEC2L, CLEC4A, CLEC4E, CLEC4M, CLEC5A, CLEC7A, CLIC6, CLSPN, CLTRN, CLUL1, CLVS2, CMTM3, CMTM4, CNBD2, CNFN, CNGA1, CNN1, CNTD1, CNTN3, CNTNAP1, CNTNAP2, COBLL1, COCH, COL10A1, COL11A1, COL11A2, COL12A1, COL14A1, COL15A1, COL16A1, COL18A1, COL1A1, COL1A2, COL22A1, COL27A1, COL2A1, COL3A1, COL4A1, COL4A2, COL5A1, COL5A2, COL5A3, COL6A3, COL6A5, COL7A1, COL8A1, COL9A1, COL9A2, COLGALT1, COMP, CORIN, COX6B2, COXFA4L2, CP, CPA2, CPA6, CPB1, CPED1, CPNE4, CPNE7, CPT1C, CPVL, CPXM1, CPZ, CR1L, CRABP2, CREB3L3, CREG2, CRISP3, CRISPLD1, CRYBA2, CRYBA4, CRYBB3, CRYGD, CRYM, CSAG1, CSDC2, CSF2, CSF3R, CSGALNACT2, CSMD2, CSMD3, CST1, CST2, CST4, CST5, CST6, CSTA, CSTL1, CT83, CTHRC1, CTPS1, CTSA, CTSB, CTSK, CTSL, CTSV, CTXND1, CUX2, CWH43, CXCL1, CXCL10, CXCL11, CXCL16, CXCL17, CXCL5, CXCL6, CXCL8, CXCL9, CXorf58, CYP19A1, CYP1A1, CYP24A1, CYP27B1, CYP2B6, CYP2C18, CYP2C8, CYP2C9, CYP2D6, CYP2W1, CYP3A4, CYP4F22, CYP4X1, CYSTM1, DAB1, DACT1, DACT3, DAPL1, DCAF12L1, DCAF4L1, DCDC2C, DCLK1, DCLK3, DCSTAMP, DCX, DDIAS, DDIT4L, DEFA5, DEFA6, DEFB4A, DEPDC1, DEPDC1B, DERL3, DES, DGKD, DGKH, DGKI, DGKK, DHH, DIO1, DIO2, DIO3, DIPK2B, DKK1, DKK2, DLEU7, DLL4, DLX5, DLX6, DMBX1, DMRTA1, DNA2, DNAAF3, DNAH2, DNAH3, DNAI1, DNAI7, DNAJB5, DNAJC12, DNAJC5B, DNER, DNMT3B, DOC2A, DOCK4, DOK5, DPYS, DPYSL3, DPYSL4, DRD5, DRGX, DRP2, DSC2, DSC3, DSCC1, DSG4, DTL, DTNA, DUOX1, DUOX2, DUOXA1, DUOXA2, DUSP10, DUSP19, DUSP9, DYDC2, DYNLT5, E2F1, E2F3, E2F7, ECEL1, ECHDC3, ECM2, ECSCR, ECT2, EDARADD, EDDM3A, EDNRA, EEF1A2, EEF1AKMT4, EFNA3, EGF, EGR4, ELFN1, ELFN2, ELN, ELOVL2, EME1, EMX1, EN2, ENAM, ENC1, ENHO, ENPP3, ENPP5, ENPP7, ENTPD1, ENTPD5, EPB41L4B, EPHA3, EPHB1, EPHB2, EPHB4, EPHX3, EPHX4, EPN3, EPO, EPPK1, EPSTI1, EPYC, ERBB4, ERCC6L, EREG, ERFE, ERICH2, ERLN, ERO1B, ERVMER34-1, ESM1, ESRRB, ESRRG, ETNPPL, ETV4, EVA1A, EVPL, EVX1, EXO1, EYA1, EZH2, F11, F12, F2R, F2RL2, F5, FA2H, FABP4, FABP6, FABP7, FADS6, FAM124A, FAM124B, FAM131B, FAM131C, FAM133A, FAM135B, FAM153A, FAM156A, FAM163B, FAM171A2, FAM178B, FAM180A, FAM222A, FAM227A, FAM237B, FAM240C, FAM3B, FAM81A, FANCA, FANCB, FANCI, FAP, FAR2, FBN1, FBP1, FBP2, FBXL13, FBXO2, FBXO32, FBXO43, FBXW12, FCER1G, FCGBP, FCGR1A, FCGR2A, FCGR3A, FCN2, FCRL4, FERMT1, FEV, FEZF1, FFAR1, FGA, FGD4, FGD6, FGF1, FGF10, FGF18, FGF19, FGF7, FGFR2, FGFR4, FGG, FIBCD1, FILIP1, FIRRM, FJX1, FKBP10, FLG2, FLRT2, FMO1, FMO5, FN1, FNDC1, FNDC11, FNDC5, FOLR1, FOSB, FOXC1, FOXC2, FOXD1, FOXD2, FOXE3, FOXH1, FOXJ1, FOXL2, FOXM1, FOXP3, FOXS1, FPR3, FRAS1, FREM1, FREM3, FRMD1, FRMD6, FRMPD3, FSCN1, FSIP1, FSIP2, FSTL1, FSTL3, FUT9, FXYD4, FZD2, G0S2, G6PC1, G6PC2, GABRA1, GABRA3, GABRB2, GABRB3, GABRD, GABRQ, GABRR1, GAD1, GAD2, GADL1, GAL3ST2, GAL3ST4, GAS2L3, GASK1A, GASK1B, GATA5, GBA3, GBGT1, GBP5, GBP7, GC, GCG, GCNT2, GCNT4, GCOM1, GDF15, GDF3, GDPD5, GFAP, GGCT, GGH, GGT5, GGT6, GHRHR, GHRL, GIMD1, GINS1, GINS2, GINS4, GIP, GJA1, GJA3, GJA4, GJA5, GJB2, GJB3, GJB4, GJB5, GJB6, GKN1, GKN2, GLI1, GLI2, GLIPR1, GLIS2, GLIS3, GLUL, GLYAT, GLYATL1, GNGT1, GNMT, GPA33, GPAT3, GPC2, GPC3, GPER1, GPHA2, GPNMB, GPR119, GPR148, GPR150, GPR153, GPR155, GPR15LG, GPR161, GPR176, GPR19, GPR25, GPR3, GPR34, GPR78, GPR84, GPRC5A, GPRC5C, GPT, GPT2, GPX3, GPX8, GRAMD1C, GRB14, GREB1, GREM1, GRIA3, GRIA4, GRIN1, GRIN2D, GRIP2, GRK1, GRM2, GSDMA, GSDMC, GSDME, GSTA1, GSTA2, GSTA3, GTSE1, GUCA1C, GUCA2B, GUCY1A1, GUCY1A2, GUCY1B1, GXYLT2, H1-3, H1-4, H2AC25, H2BC11, H2BC13, H2BC17, H2BC26, H2BC6, H2BC7, H2BC9, H3C10, H3C12, H3C8, H4C14, H4C5, H4C8, HAGHL, HAMP, HAPLN1, HAPLN3, HAS3, HAVCR1, HAVCR2, HBA1, HBA2, HBB, HCAR2, HCAR3, HDC, HECW2, HELLS, HENMT1, HEPH, HES2, HES4, HES6, HEY1, HEYL, HGF, HHIPL2, HHLA2, HIGD1B, HILPDA, HJURP, HMCN1, HMGA1, HMGA2, HMGB3, HMOX1, HOATZ, HOMER2, HOPX, HORMAD1, HOXA1, HOXA10, HOXA11, HOXA13, HOXA9, HOXB13, HOXB7, HOXB9, HOXC10, HOXC11, HOXC13, HOXC6, HOXC8, HOXC9, HPCAL4, HPDL, HPGD, HPN, HPSE, HPSE2, HRH1, HRH2, HROB, HS3ST2, HS3ST4, HS3ST5, HS3ST6, HSD11B1, HSPA1A, HSPA6, HSPB1, HSPH1, HTR1E, HTR1F, HTRA3, HTRA4, IBSP, ID1, IDO1, IER5L, IFFO2, IFI30, IFI44L, IFI6, IFIT2, IFITM1, IFITM10, IFITM3, IFNG, IGF1, IGF2BP1, IGF2BP3, IGFALS, IGFBP1, IGFBP2, IGFBP3, IGFBP7, IGFL2, IGFL4, IGFN1, IGLL5, IGLON5, IGSF21, IGSF6, IL11, IL13RA2, IL17B, IL17RB, IL17RD, IL17REL, IL18BP, IL19, IL1A, IL1R2, IL22, IL23A, IL27, IL31RA, IL34, IL37, IL4I1, IL9R, ILDR1, ILDR2, INHBA, INHBE, INSRR, INSYN2B, IQANK1, IQCJ-SCHIP1, IQGAP3, IRF4, IRS4, IRX2, IRX3, IRX5, IRX6, ISG15, ISLR, ISLR2, ISM1, ITGA1, ITGA11, ITGA2, ITGA5, ITGAD, ITGAX, ITGB1, ITGB8, ITGBL1, ITIH2, ITLN2, JAKMIP1, JCHAIN, JPH1, KANK4, KCNC3, KCND2, KCNE2, KCNE3, KCNG1, KCNG2, KCNG3, KCNH4, KCNH7, KCNIP1, KCNIP2, KCNJ11, KCNJ13, KCNJ14, KCNJ15, KCNJ16, KCNJ2, KCNJ8, KCNK13, KCNK15, KCNK16, KCNMB2, KCNQ1, KCNQ3, KCNS1, KCP, KHDRBS2, KIAA1549L, KIAA1755, KIAA1958, KIF14, KIF15, KIF18B, KIF20A, KIF23, KIF24, KIF26B, KIF2C, KIF4A, KIFC1, KIRREL1, KLB, KLF15, KLF17, KLF4, KLHDC7A, KLHL29, KLHL4, KLHL5, KLK10, KLK11, KLK6, KLK7, KLK8, KNG1, KPNA2, KREMEN2, KRT12, KRT15, KRT16, KRT17, KRT20, KRT23, KRT24, KRT36, KRT4, KRT6B, KRT6C, KRT7, KRT71, KRT72, KRT80, KRT86, KRTAP5-1, L1TD1, LAIR2, LAMA4, LAMC2, LAMP5, LCTL, LDHD, LEF1, LEFTY1, LEMD1, LEP, LGALS1, LGALS7B, LGALS9B, LGALS9C, LGI2, LGR5, LHB, LHFPL6, LHFPL7, LHX5, LHX6, LIF, LIFR, LILRA4, LILRA5, LILRA6, LILRB3, LILRB4, LINGO1, LINGO2, LIPF, LIPG, LIPJ, LIPM, LIPN, LMO1, LMO3, LMOD2, LMX1A, LOC102723553, LOC122539214, LOC128966744, LOX, LOXHD1, LOXL1, LOXL2, LPP, LRFN4, LRP8, LRRC14B, LRRC18, LRRC20, LRRC32, LRRC4C, LRRC55, LRRC66, LRRC69, LRRC7, LRRN4, LSAMP, LTF, LUM, LUZP2, LY6E, LYPD1, LYPD6B, LZTS1, M1AP, MACC1, MAD2L1, MAEL, MAGEA3, MAGEA6, MAL, MALRD1, MANEAL, MAP1A, MAP3K19, MAP7D2, MAPK15, MAPK8IP2, MAT1A, MATCAP2, MATN3, MBOAT4, MC1R, MC4R, MC5R, MCEMP1, MCM10, MCM2, MCM4, MCM7, MCM8, MDFI, MDK, MEI1, MEI4, MEIS3, MELK, MELTF, MEOX1, MEOX2, MEP1B, MESP2, MEST, METTL27, MEX3A, MEX3B, MFAP2, MFAP3L, MGAM, MGARP, MGP, MID1, MINDY4, MIOX, MKI67, MKRN3, MKX, MME, MMP1, MMP10, MMP11, MMP12, MMP13, MMP14, MMP16, MMP27, MMP3, MMP7, MMP9, MND1, MOBP, MOGAT2, MOV10L1, MOXD1, MPP4, MROH2A, MROH6, MS4A10, MS4A14, MSC, MSLN, MSR1, MT1F, MT1G, MT1H, MT1HL1, MTBP, MTCL1, MTFR2, MTHFD1L, MTSS2, MTTP, MUC12, MUC20, MUC21, MUC5B, MUC6, MUCL3, MXRA5, MYB, MYBL2, MYBPC3, MYBPHL, MYH4, MYH7, MYL4, MYLK, MYMX, MYO18B, MYO1A, MYO3B, MYO7A, MYOC, MYOF, MYOM3, MYOZ3, MYRF, MYRIP, NANOS3, NAT10, NAV3, NBPF6, NCAPH, NCF2, NCMAP, NCR3LG1, NDC80, NDNF, NDP, NDST3, NEB, NECTIN1, NEIL2, NEK2, NEK5, NETO2, NEURL1B, NEUROD1, NEUROG3, NFASC, NGFR, NHERF4, NHS, NHSL2, NID2, NIPAL4, NKD2, NKPD1, NKX2-2, NKX3-2, NLRP6, NME1, NNMT, NOD1, NOP56, NOS2, NOTCH3, NOX1, NOX4, NPAS1, NPFFR1, NPFFR2, NPHS2, NPL, NPM3, NPSR1, NR0B1, NR0B2, NR2E3, NR6A1, NREP, NRG4, NRK, NRP1, NRXN2, NT5C1A, NT5DC2, NT5DC3, NT5DC4, NTM, NTRK1, NTSR1, NUAK1, NUDT1, NUF2, NUP62CL, NUPR2, NWD1, NXF3, NXPH4, OGDHL, OGN, OIP5, OLFM2, OLFM4, OLFML2B, OLR1, OMD, ONECUT1, ONECUT2, ONECUT3, OPCML, OPN1SW, OPRD1, OR2B6, OR2I1, ORC1, ORC6, OSCAR, OSM, OSMR, OTOA, OTOP3, OTX1, OVOL3, OXTR, P2RX2, P2RX7, P2RY6, P3H1, P4HA3, PABPC1L, PABPC4L, PACC1, PACRG, PACSIN1, PADI1, PADI2, PAH, PAIP2B, PAK5, PALD1, PALLD, PALM3, PANX2, PAQR4, PAQR5, PARPBP, PAX4, PAX9, PBK, PBLD, PCARE, PCDH10, PCDH17, PCDHA11, PCDHA12, PCDHA13, PCDHA4, PCDHB10, PCDHB11, PCDHB13, PCDHB14, PCDHB16, PCDHB2, PCDHB6, PCDHB7, PCDHB8, PCDHB9, PCDHGA1, PCDHGB1, PCOLCE, PCOLCE2, PCSK1, PCSK1N, PCSK9, PCYT1B, PDE10A, PDGFB, PDGFD, PDGFRB, PDIA2, PDILT, PDLIM3, PDLIM7, PDPN, PEA15, PEBP4, PEG10, PERCC1, PFDN4, PGA3, PGA4, PGA5, PGC, PGF, PGM2L1, PHGR1, PHKG1, PHLDA3, PI15, PI3, PIGR, PIK3AP1, PIK3C2G, PILRA, PIMREG, PITX2, PIWIL1, PKD1L1, PKD1L2, PKD2L1, PKDCC, PKHD1L1, PKIB, PKMYT1, PKP1, PLA2G1B, PLA2G2A, PLA2G4C, PLA2G4D, PLA2G7, PLAAT2, PLAC8, PLAU, PLCXD3, PLCZ1, PLEKHA4, PLEKHG1, PLEKHG2, PLEKHG4, PLEKHS1, PLIN1, PLIN5, PLK1, PLK4, PLOD3, PLPP4, PLPPR4, PLXDC1, PLXDC2, PLXNA4, PLXNC1, PM20D1, PMEPA1, PMFBP1, PNLIPRP2, PNLIPRP3, PNPLA1, PNPLA7, PODNL1, PODXL, POGLUT2, POLQ, POLR1G, PON2, PON3, POPDC2, POPDC3, POTEE, POTEF, POU2AF1, POU3F3, POU6F2, PPEF1, PPFIA3, PPM1N, PPP1R1B, PPP1R36, PPP2R2C, PPP4R4, PRAC2, PRAME, PRELID3A, PRKCG, PRLR, PRND, PRODH, PROM2, PRR11, PRR16, PRR19, PRR5-ARHGAP8, PRR5L, PRR7, PRRT1B, PRRX1, PRSS21, PRSS22, PRSS33, PRSS41, PRSS51, PRTG, PSAPL1, PSCA, PSRC1, PTCH2, PTCHD4, PTF1A, PTGDR2, PTGER3, PTGES3L, PTGFRN, PTGIR, PTGR1, PTH, PTPRO, PUS7, PWWP3B, PXDN, PXMP2, PYGB, QPCT, R3HDML, RAB23, RAB26, RAB31, RAB37, RAB42, RAB6D, RAD51AP1, RAD54L, RAET1L, RAI14, RANBP3L, RAP1GAP, RAP1GAP2, RAPSN, RARRES1, RASD2, RASGEF1A, RASL12, RASSF6, RBFOX3, RBMS3, RBP2, RBPJL, RCC2, RCN3, RCOR2, RDH12, RDH16, RDH8, RDM1, RECQL4, REG1B, RELL2, REM1, RENBP, REP15, RFC3, RFPL4B, RFTN1, RFX8, RGS16, RGS7BP, RHCG, RHEBL1, RHOJ, RHPN1, RIMKLA, RIPK4, RIPPLY3, RNASE1, RNASE2, RNASE7, RNF144A, RNF207, RNF24, RNFT2, ROBO1, ROBO2, RORC, RP1, RPGRIP1L, RPRM, RPRML, RPS6KL1, RPTN, RRAGD, RRM2, RSPO2, RSPO4, RTKN2, RUMY1, RUMY2, RUMY3, RUMY4, RUNX1T1, RXFP1, RXFP4, S100A10, S100A2, S100A3, S100A5, S100G, S100P, S1PR5, SACK1A, SACK1D, SALL4, SAMD4A, SAPCD1, SAPCD2, SAXO3, SAXO5, SCARA5, SCARF2, SCG3, SCGB1A1, SCGB2A1, SCIN, SCN4A, SCNN1B, SCNN1G, SCRG1, SCT, SCX, SDS, SEC14L3, SEC14L5, SEC14L6, SELE, SELP, SEMA5B, SEMA6B, SEMG1, SERPINA3, SERPINA4, SERPINA5, SERPINA9, SERPINB11, SERPINB2, SERPIND1, SERPINE1, SERPINE2, SERPINF1, SERPINF2, SERPINH1, SERTM1, SFRP2, SFRP4, SFTA2, SFTPB, SGCD, SGK2, SGO1, SH2D5, SH3GL2, SH3PXD2B, SH3RF3, SH3TC2, SHANK1, SHC4, SHCBP1, SHISA2, SHISA8, SHISAL1, SHOX2, SHROOM4, SIDT2, SIGLEC11, SIGLEC7, SIGLEC8, SIGLEC9, SIPA1L2, SIRPA, SIRPB1, SIRPB2, SIRPD, SIX2, SKA1, SKA3, SLAMF8, SLAMF9, SLC11A1, SLC13A5, SLC15A1, SLC16A10, SLC16A14, SLC16A2, SLC16A7, SLC16A9, SLC17A8, SLC17A9, SLC19A3, SLC1A2, SLC1A3, SLC22A11, SLC24A3, SLC26A5, SLC26A7, SLC26A9, SLC28A1, SLC28A2, SLC28A3, SLC2A12, SLC2A2, SLC2A5, SLC2A7, SLC38A3, SLC39A1, SLC39A10, SLC43A3, SLC44A5, SLC45A2, SLC4A11, SLC51A, SLC52A1, SLC5A1, SLC5A2, SLC5A5, SLC5A9, SLC60A1, SLC6A1, SLC6A4, SLC6A7, SLC7A3, SLC7A8, SLC8A1, SLC9A1, SLC9A2, SLC9A3, SLC9A4, SLCO1B3, SLCO1C1, SLCO4A1, SLITRK5, SMC1B, SMIM11, SMIM24, SMIM38, SMIM43, SMIM45, SMIM5, SMKR1, SMTNL1, SNAI3, SNCA, SNORC, SNX10, SNX31, SOAT2, SOSTDC1, SOWAHA, SOX11, SOX21, SP6, SP8, SPACA3, SPACDR, SPAG5, SPAG6, SPARC, SPARCL1, SPATA17, SPATA21, SPATA25, SPC24, SPDYC, SPEF1, SPHK1, SPIB, SPINK13, SPINK2, SPINK7, SPINK9, SPMIP6, SPOCD1, SPOCK1, SPOCK2, SPON2, SPP1, SPRED3, SPRR2F, SPTA1, SPTSSB, SRPX2, SRRM4, SRRM5, SRSF12, SST, SSTR1, ST3GAL2, ST3GAL4, ST8SIA2, STAC, STC2, STEAP1, STEAP1B, STEAP2, STIL, STK31, STK32B, STK32C, STMN3, STPG4, STRA6, STRIP2, STX19, STYK1, SULF1, SULF2, SULT1A2, SULT1B1, SULT1C3, SULT2A1, SULT2B1, SUN3, SUPT20HL2, SUSD4, SYCP2L, SYNC, SYNDIG1, SYNPO2, SYNPR, SYT11, SYT14, SYT16, SYT8, SYTL5, TAC3, TACR3, TAFA5, TAGLN, TAS2R38, TBL1Y, TBX15, TBX18, TBXT, TCF15, TCF23, TCHH, TDRD5, TDRD6, TEAD4, TEDC2, TENM1, TENM4, TENT5B, TENT5C, TEX35, TF, TFAP2A, TFAP2C, TFEC, TFF1, TFF2, TFF3, TFPI2, TFR2, TG, TGFB2, TGFBI, TGM2, THBS2, THBS4, THRSP, THSD7A, THSD7B, THY1, TICRR, TIE1, TIGD4, TIMP1, TKTL1, TLX1, TM4SF19, TM4SF4, TM6SF1, TM6SF2, TM7SF2, TMC7, TMCO5A, TMED6, TMEM114, TMEM119, TMEM145, TMEM151A, TMEM158, TMEM171, TMEM190, TMEM229A, TMEM233, TMEM236, TMEM238L, TMEM26, TMEM52B, TMEM74B, TMEM82, TMEM86B, TMEM92, TMPRSS13, TMPRSS15, TMPRSS2, TMPRSS5, TMPRSS6, TMSB15A, TMSB15B, TMT1A, TNC, TNFRSF11B, TNFRSF12A, TNFRSF13B, TNFRSF17, TNFRSF9, TNFSF11, TNFSF18, TNFSF4, TNFSF9, TNN, TNNC1, TNNC2, TNNI3, TNNT1, TNNT2, TNS4, TOP2A, TP53I11, TP63, TPBG, TPBGL, TPCN2, TPD52L1, TPH1, TPX2, TRABD2A, TRABD2B, TRARG1, TREH, TREM1, TREM2, TREML1, TRIB3, TRIM17, TRIM29, TRIM40, TRIM50, TRIM54, TRIM73, TRIM74, TRIP13, TRO, TROAP, TRPC4, TRPC5, TRPC6, TRPM2, TRPM3, TRPM8, TRPS1, TRPV4, TSACC, TSHZ2, TSPAN18, TTK, TTLL2, TTLL6, TTLL9, TTYH3, TUBA1A, TUBA3C, TUBAL3, TUBB3, TUBB6, TULP1, TWNK, TYMP, TYROBP, TYRP1, UBD, UBE2C, UBE2QL1, UBE2S, UBE2T, UBE2U, UCN2, UCN3, UGT1A1, UGT1A10, UGT2B15, UHRF1, ULBP2, UMOD, UNC5A, UNC93A, UPK1A, UPK3A, UPP1, USP31, VASH1, VAX2, VCAN, VEGFC, VEGFD, VENTX, VGF, VGLL1, VILL, VMO1, VSIG1, VSIG10L, VSIG10L2, VSIG2, VSNL1, VSTM2A, VWA1, VWA5B1, VWA5B2, WDR62, WDR72, WFDC10B, WIPF3, WNT2, WNT5A, WNT7B, WNT9A, WWTR1, XDH, XIRP1, XRCC2, XXYLT1, XYLT2, ZBTB7C, ZC3HAV1L, ZFHX4, ZG16, ZIC2, ZIC3, ZIC5, ZMYND15, ZNF114, ZNF239, ZNF280A, ZNF365, ZNF385B, ZNF385D, ZNF423, ZNF462, ZNF469, ZNF556, ZNF578, ZNF695, ZNF703, ZNF750, ZNF99, ZYG11A

Column: Table_3.XLSX-Table_S3_Common_DEGs_between_CO-ENSG00000087116
Genes (182): ABCA13, ADAM28, AKT3, ALAS2, ANKRD22, ANLN, ANPEP, APOL4, ASGR2, AZU1, BPI, C2, CA4, CAPN13, CBS, CCDC136, CCNJL, CD177, CDA, CDCA2, CDCA5, CDK1, CDT1, CEACAM6, CENPA, CFL2, CHIT1, CKLF-CMTM1, CLDN9, CLEC11A, CLEC4E, CLEC5A, CNTNAP1, COL1A1, COL1A2, COL7A1, COL9A2, CR1L, CRISP3, CSF3R, CXCL16, CYSTM1, DEPDC1, DEPDC1B, DYNLT5, E2F1, ECHDC3, EGF, ENPP3, EPHB2, EPSTI1, ERFE, ETV4, F12, F2RL2, FBXO32, FCGR1A, FGFR4, FSTL3, G0S2, GDF15, GPA33, GPER1, GPR19, GPR84, GSDME, H2BC17, H2BC7, H2BC9, H4C8, HGF, HJURP, HOPX, HPN, HRH2, HROB, HSPA1A, HSPA6, HTRA3, IFFO2, IFI44L, IFI6, IFIT2, IFITM1, IFITM10, IFITM3, IGFBP2, IL1R2, IL34, INHBA, ISG15, KCNG2, KIF18B, KIF20A, KIFC1, LEF1, LGALS9C, LILRA5, LILRA6, LILRB3, LOXHD1, LOXL1, LTF, LY6E, MAP1A, MCEMP1, MDK, MGAM, MKI67, MMP9, MROH6, MYBPC3, MYO7A, NLRP6, NNMT, NT5DC4, NTSR1, OLFM2, OLFM4, OLR1, OSCAR, OSM, PAIP2B, PANX2, PCOLCE2, PCSK9, PDLIM7, PLA2G7, PLAU, PLIN5, PLK1, PLXDC1, PLXNA4, PNPLA1, PTGDR2, PTGR1, RAB42, RCN3, RGS16, RNASE1, RNASE2, RTKN2, S100P, SACK1A, SELP, SEMA6B, SERPINE1, SGCD, SH3PXD2B, SHROOM4, SIGLEC11, SIPA1L2, SLC11A1, SLC1A3, SLC24A3, SLC28A3, SLC2A5, SLC5A9, SLCO4A1, SMKR1, SMTNL1, SPACDR, SPTA1, STPG4, SULT1A2, TGM2, TIMP1, TMEM119, TMEM52B, TNFRSF12A, TP53I11, TPX2, TRABD2A, TREML1, TRIP13, TRPM2, TYMP, UBE2C, UNC5A, UPP1, VSIG1, ZNF239

Column: Table_4.XLSX-Table_S4_Hub_genes_in_network_s-Unnamed_1; Table_5.XLSX-subnetwork1-gene
Genes (10): CDK1, CENPA, HJURP, IFI6, IFIT2, KIF20A, MKI67, PLK1, TPX2, UBE2C

Column: Table_5.XLSX-subnetwork1-TF
Genes (38): BRCA1, CREB1, E2F1, E2F4, E2F6, ESR2, FOS, FOXC1, FOXL1, GATA2, IRF2, KLF4, MAX, MEF2A, NFIC, NFYA, NFYB, NR2F1, NRF1, PAX2, POU2F2, PPARG, PRDM1, REL, RELA, SPIB, SREBF1, SREBF2, SRF, SRY, STAT1, STAT3, TEAD1, TFAP2C, TP53, USF1, USF2, YY1
